Paper: PMC2367593
Source: Rummagene, which extracts columns of genes from supplementary tables. Genes are given as human symbols even where the study used another organism, and not in the table's order.

Column: 1753-6561-1-S1-S155.nxml--Gene_symbol
Caption: For the 300 probe sets selected to test the effects of CV, there were **1**  Probe sets with LOD > 3.0LOC388796LRAPPEX6MXRA7MBNL2GSTM2MAP3K8VCAM1C11orf9PTPROCFLARDUSP4BCL3
Genes (12): MXRA7 MBNL2 CFLAR MYRF PEX6 DUSP4 VCAM1 PTPRO GSTM2 ERAP2 MAP3K8 BCL3
